Gene lists read by software from the paper's tables and supplementary files (Rummagene). Names were converted to human gene symbols, whatever the organism studied; row order is not kept.

Genes (2337): AAAS, AAK1, AAR2, AARS1, AARS2, AARSD1, AASDHPPT, AASS, ABCB10, ABCB7, ABCC1, ABCE1, ABCF1, ABHD12, ABHD14B, ABHD16A, ABI1, ABRACL, ABRAXAS2, ACAA1, ACAA2, ACACA, ACACB, ACAD9, ACADM, ACADS, ACADSB, ACADVL, ACAP1, ACAT1, ACAT2, ACBD3, ACIN1, ACLY, ACO1, ACO2, ACOT7, ACOT8, ACOX1, ACP1, ACSF3, ACSL3, ACSL4, ACSS1, ACTL6A, ACTN1, ACTN4, ACTR10, ACTR1A, ACTR2, ACTR3, ACY1, ADA, ADAM10, ADAR, ADD1, ADD3, ADH5, ADK, ADNP, ADRM1, ADSL, ADSS2, AFG3L2, AGL, AGO1, AGO2, AGPS, AHCY, AHCYL1, AHNAK, AHSA1, AIFM1, AIMP1, AIMP2, AIP, AK2, AKAP8L, AKR1A1, AKR1B1, AKR7A2, AKT2, ALAD, ALB, ALDH16A1, ALDH18A1, ALDH3A2, ALDH4A1, ALDH5A1, ALDH6A1, ALDH9A1, ALDOA, ALDOC, ALG1, ALG5, ALOX5AP, AMPD2, AMPD3, ANAPC1, ANAPC2, ANAPC7, ANKFY1, ANKMY2, ANKRD17, ANKRD28, ANO6, ANP32A, ANP32B, ANP32E, ANXA1, ANXA11, ANXA2, ANXA4, ANXA5, ANXA6, ANXA7, AP1B1, AP1G1, AP1M1, AP2A1, AP2A2, AP2B1, AP2M1, AP2S1, AP3B1, AP3D1, AP3M1, APBB1IP, APEH, APEX1, API5, APIP, APMAP, APPL1, APRT, AQR, ARAP1, ARCN1, ARF3, ARF4, ARF5, ARFGEF1, ARFGEF2, ARGLU1, ARHGAP1, ARHGAP15, ARHGAP17, ARHGAP25, ARHGAP4, ARHGAP45, ARHGDIA, ARHGDIB, ARHGEF1, ARHGEF2, ARHGEF6, ARHGEF7, ARID1A, ARID1B, ARID2, ARIH1, ARL3, ARL6IP1, ARL6IP4, ARL6IP5, ARL8B, ARPC1A, ARPC1B, ARPC2, ARPC3, ARPC4, ARPC5, ARRB2, ASCC3, ASF1A, ASH2L, ASMTL, ASNS, ATG3, ATG7, ATIC, ATL3, ATP11B, ATP11C, ATP1A1, ATP1A3, ATP1B3, ATP2A2, ATP2B4, ATP5F1A, ATP5F1B, ATP5F1C, ATP5F1E, ATP5ME, ATP5MF, ATP5MJ, ATP5MK, ATP5PB, ATP5PD, ATP5PO, ATP6V1A, ATP6V1B2, ATP6V1C1, ATP6V1E1, ATP6V1H, ATXN10, ATXN2L, AUP1, AURKA, AURKB, AVEN, BABAM1, BAG2, BAG6, BANF1, BAZ1A, BCAP31, BCAS2, BCAT1, BCAT2, BCCIP, BCKDHA, BCKDHB, BCL11B, BCLAF1, BCR, BCS1L, BICD2, BID, BKGD, BLK, BLMH, BLVRA, BOP1, BPNT1, BPTF, BRCC3, BRD2, BRD4, BRK1, BROX, BTAF1, BUB3, BUD31, BZW1, BZW2, C18orf32, C1QBP, C2CD5, CACYBP, CAD, CALR, CALU, CAMK4, CAMKK1, CAMKK2, CAND1, CANX, CAP1, CAPG, CAPN1, CAPNS1, CAPRIN1, CAPZA1, CAPZA2, CAPZB, CARM1, CARMIL2, CARS1, CARS2, CASP3, CASP6, CASP7, CASP8, CAT, CBFB, CBL, CBX3, CBX5, CC2D1A, CCAR1, CCAR2, CCDC134, CCDC6, CCDC97, CCNB1, CCNK, CCT2, CCT3, CCT4, CCT5, CCT6A, CCT7, CCT8, CD2, CD2AP, CD3E, CD4, CD47, CD5, CD81, CD99, CDC16, CDC23, CDC27, CDC37, CDC40, CDC42, CDC45, CDC5L, CDC73, CDIPT, CDK1, CDK11B, CDK12, CDK17, CDK2, CDK5, CDK6, CDK7, CDK9, CDKAL1, CDKN2AIP, CDS2, CELF1, CELF2, CERT1, CFAP298, CFL1, CHAF1A, CHAF1B, CHAMP1, CHD1L, CHD3, CHD4, CHD8, CHEK1, CHEK2, CHERP, CHI3L2, CHID1, CHORDC1, CHTF18, CHUK, CHURC1, CIAPIN1, CISD2, CKAP5, CLASP1, CLASP2, CLIC1, CLIC4, CLIP1, CLNS1A, CLPB, CLPP, CLPTM1, CLPTM1L, CLPX, CLTC, CLUH, CMAS, CMPK1, CMTR1, CNBP, CNDP2, CNN2, CNOT1, CNOT10, CNOT2, CNOT3, CNOT9, CNP, COG1, COG5, COG6, COG7, COLGALT1, COPA, COPB1, COPB2, COPE, COPG1, COPG2, COPS2, COPS3, COPS4, COPS5, COPS6, COPS7B, COPS8, COPZ1, CORO1A, CORO1B, CORO1C, CORO2A, CORO7, COTL1, COX14, COX7C, COXFA4, CPNE1, CPNE3, CPOX, CPSF1, CPSF2, CPSF3, CPSF4, CPSF6, CPSF7, CPT1A, CPT2, CREB1, CRIP1, CRKL, CRLF3, CRNKL1, CRYBG1, CRYZ, CS, CSDE1, CSE1L, CSK, CSNK1A1, CSNK2A1, CSNK2A2, CSNK2B, CSRP1, CSTB, CSTF1, CSTF2T, CSTF3, CTBP1, CTCF, CTH, CTNNBL1, CTPS1, CTR9, CTSB, CTSC, CTSD, CUL1, CUL2, CUL3, CUL4A, CUL4B, CUL5, CUTC, CWF19L1, CYB5R3, CYCS, CYFIP1, CYFIP2, CYRIB, CZIB, DAD1, DAP3, DARS1, DARS2, DAZAP1, DBN1, DBNL, DBR1, DBT, DCAF11, DCAF5, DCAF7, DCD, DCK, DCPH1, DCPS, DCTN1, DCTN2, DCTN3, DCUN1D1, DCXR, DDAH2, DDB1, DDB2, DDHD2, DDI2, DDOST, DDT, DDX1, DDX17, DDX18, DDX21, DDX23, DDX24, DDX39A, DDX39B, DDX3X, DDX42, DDX46, DDX5, DDX6, DECR1, DECR2, DEF6, DEK, DENND10, DENND3, DENR, DERA, DFFA, DGKA, DGKZ, DGLUCY, DHCR24, DHCR7, DHPS, DHRS7, DHX15, DHX16, DHX29, DHX30, DHX36, DHX38, DHX8, DHX9, DIAPH1, DIDO1, DIP2B, DIS3, DIS3L2, DLAT, DLD, DNAAF5, DNAJA1, DNAJA2, DNAJB1, DNAJC10, DNAJC13, DNAJC2, DNAJC7, DNAJC9, DNM1L, DNM2, DNMT1, DNMT3A, DNPEP, DNTT, DOCK10, DOCK11, DOCK2, DOP1B, DPF2, DPM1, DPP3, DPP9, DPYD, DPYSL2, DRG1, DRG2, DSC1, DSG1, DSP, DSTN, DTYMK, DUS3L, DUT, DYNC1H1, DYNC1I2, DYNC1LI1, DYNLL1, DYRK1A, ECH1, ECHDC1, ECHS1, ECI2, ECPAS, EDC4, EEA1, EED, EEF1A1, EEF1B2, EEF1D, EEF1E1, EEF1G, EEF2, EEFSEC, EFL1, EFTUD2, EHD1, EHD4, EIF1B, EIF2A, EIF2AK2, EIF2AK4, EIF2B1, EIF2B3, EIF2B4, EIF2S1, EIF2S2, EIF2S3, EIF3A, EIF3B, EIF3C, EIF3D, EIF3E, EIF3F, EIF3G, EIF3H, EIF3I, EIF3J, EIF3K, EIF3L, EIF3M, EIF4A1, EIF4A2, EIF4A3, EIF4B, EIF4E, EIF4EBP1, EIF4G1, EIF4G2, EIF4H, EIF5, EIF5A, EIF5B, EIF6, EIPR1, ELAC2, ELAVL1, ELMO1, ELOB, ELOC, ELOVL1, ELOVL5, ELP1, ELP2, ELP3, EMG1, EML2, EML4, ENDOD1, ENO1, ENO2, ENOPH1, EP300, EPB41, EPB41L2, EPHX1, EPHX2, EPRS1, EPS15, EPS15L1, ERAP1, ERAP2, ERCC2, ERCC3, ERCC4, ERGIC1, ERH, ERI3, ERO1A, ERP29, ERP44, ESD, ESYT1, ESYT2, ETF1, ETFA, ETFB, ETFDH, ETHE1, ETNK1, EVL, EWSR1, EXOC2, EXOC4, EXOC5, EXOSC10, EXOSC5, EXOSC7, EXOSC8, EXOSC9, EZR, FABP5, FADS2, FAF1, FAH, FAHD1, FAHD2A, FAM120A, FAM162A, FAM91A1, FANCD2, FANCI, FAR1, FARSA, FARSB, FASN, FASTKD4, FBXO22, FBXO6, FBXO7, FDFT1, FDPS, FECH, FEN1, FER, FERMT3, FGD3, FH, FHIP2A, FHL1, FKBP1A, FKBP3, FKBP4, FKBP5, FKBP8, FLG, FLG2, FLII, FLNA, FLNB, FMNL1, FN3KRP, FNBP1, FOCAD, FOXK1, FRG1, FRYL, FTO, FUBP1, FUBP3, FUS, FXR1, FYB1, G3BP1, G6PD, GABPA, GALK1, GALNT2, GAMT, GANAB, GAPDH, GAPVD1, GART, GATAD2A, GATAD2B, GATD3, GBE1, GBF1, GBP1, GCDH, GCLC, GCLM, GCN1, GDI1, GDI2, GEMIN5, GET3, GFM1, GFPT1, GGA1, GGCT, GGH, GIMAP4, GIMAP5, GINS1, GINS4, GIT1, GIT2, GLB1, GLG1, GLO1, GLOD4, GLRX3, GLS, GLUD1, GLUL, GMDS, GMFG, GMPPA, GMPR2, GMPS, GNAI2, GNAI3, GNAQ, GNAS, GNB1, GNB1L, GNB2, GNE, GNG2, GNG5, GNL1, GNPAT, GNPDA1, GOLGA3, GOLGB1, GOT1, GOT2, GPATCH8, GPHN, GPI, GPKOW, GPS1, GRAP2, GRB2, GRHPR, GRK2, GRK3, GRPEL1, GRSF1, GRWD1, GSK3A, GSK3B, GSN, GSPT1, GSR, GSS, GSTK1, GSTM1, GSTM3, GSTO1, GSTP1, GSTZ1, GTF2B, GTF2H1, GTF2I, GTF3C1, GTF3C3, GTF3C4, GTPBP1, GYS1, H1-2, H1-3, H1-4, H1-5, H2AZ1, H2BC17, H6PD, HACD2, HACD3, HACL1, HACL2, HADH, HADHA, HADHB, HARS1, HAT1, HAUS3, HAUS4, HBB, HBS1L, HCFC1, HCLS1, HDAC1, HDAC2, HDAC6, HDDC2, HDGFL2, HDHD5, HDLBP, HEATR1, HEATR5B, HECTD1, HELLS, HELZ, HERC4, HEXA, HEXB, HGS, HIBADH, HIBCH, HIKESHI, HINT1, HINT3, HK1, HK2, HLA-A, HLCS, HLTF, HM13, HMBS, HMGA1, HMGB1, HMGB2, HMGB3, HMGCL, HMGCS1, HMGN1, HMGN2, HMOX2, HNRNPA0, HNRNPA1, HNRNPA2B1, HNRNPA3, HNRNPAB, HNRNPC, HNRNPD, HNRNPDL, HNRNPF, HNRNPH1, HNRNPH2, HNRNPH3, HNRNPK, HNRNPL, HNRNPLL, HNRNPM, HNRNPR, HNRNPU, HNRNPUL1, HNRNPUL2, HP1BP3, HPF1, HPRT1, HSD17B10, HSD17B11, HSD17B12, HSD17B4, HSD17B7, HSDL1, HSDL2, HSP90AA1, HSP90AB1, HSP90B1, HSPA14, HSPA1A, HSPA4, HSPA4L, HSPA5, HSPA8, HSPA9, HSPBP1, HSPD1, HSPE1, HSPH1, HTATSF1, HTT, HUWE1, HYOU1, IARS1, IARS2, IDE, IDH1, IDH2, IDH3A, IDH3B, IDI1, IER3IP1, IFI16, IFIT5, IFT122, IGF2BP1, IGF2BP3, IGF2R, IK, IKZF1, ILF2, ILF3, ILK, ILKAP, IMPA1, IMPDH1, IMPDH2, INF2, INPP4A, INPP5K, INTS13, INTS14, INTS5, INTS6, INTS7, INTS8, IP6K1, IPO11, IPO4, IPO5, IPO7, IPO8, IPO9, IQGAP1, IQGAP2, IRAK4, IRF2BP1, IRF2BP2, IRF2BPL, IRGQ, ISG15, ISOC1, ISOC2, ITCH, ITGA4, ITK, ITPA, IVD, IVNS1ABP, JAGN1, JPT2, JUP, KARS1, KATNB1, KBTBD6, KCNAB2, KCTD9, KDM1A, KDM3A, KHDRBS1, KHSRP, KIF11, KIF15, KIF2A, KIF2C, KIF4A, KIF5B, KLC1, KPLCE, KPNA1, KPNA2, KPNA3, KPNA4, KPNB1, KPRP, KRAS, KRT1, KRT10, KRT14, KRT16, KRT17, KRT2, KRT5, KRT6A, KRT78, KRT9, KTN1, KYAT3, L2HGDH, LANCL1, LAP3, LARP1, LARS1, LARS2, LASP1, LATS1, LCK, LCLAT1, LCP1, LCP2, LDHA, LDHB, LETM1, LGALS9, LIG1, LIG3, LIG4, LIMK1, LMAN1, LMAN2, LMF2, LMNB1, LOC102724594, LONP1, LPCAT1, LPCAT3, LPP, LRBA, LRPPRC, LRRC47, LRRC59, LRRFIP1, LRWD1, LSM12, LSM2, LSM4, LSM6, LSM7, LSS, LTA4H, LUC7L, LUC7L2, LUC7L3, LYPLA1, LYPLA2, LYPLAL1, MACF1, MACROD1, MACROH2A1, MAD2L1, MAEA, MAGED2, MAGOHB, MAP1A, MAP1S, MAP2K1, MAP2K2, MAP2K3, MAP2K5, MAP2K6, MAP4, MAP4K1, MAP4K2, MAP4K4, MAP4K5, MAPK1, MAPK14, MAPK3, MAPK9, MAPKAPK2, MAPKAPK3, MAPRE1, MAPRE2, MARCKSL1, MAST3, MASTL, MAT2A, MAT2B, MATR3, MBD2, MBD3, MBNL1, MCAT, MCCC1, MCCC2, MCM2, MCM3, MCM4, MCM5, MCM6, MCM7, MCMBP, MCTS1, MDH1, MDH2, ME2, MED1, MED14, MED16, MED17, MED18, MED20, MED23, MED28, MED4, MESD, METAP1, METTL3, MGMT, MIA2, MICAL1, MIF, MIPEP, MKI67, MKLN1, MLEC, MLH1, MLKL, MMS19, MMS22L, MMUT, MOB1B, MOB4, MOCS1, MOGS, MORC3, MOV10, MPDU1, MPP1, MPST, MRI1, MRPL35, MRPL37, MRPS14, MRPS15, MRPS16, MRPS21, MRPS22, MRPS27, MRPS31, MRPS34, MRPS35, MRPS5, MRPS7, MRPS9, MSI2, MSN, MTA1, MTA2, MTA3, MTCH2, MTDH, MTHFD1, MTHFD1L, MTHFD2, MTMR6, MTOR, MTPAP, MTPN, MTR, MTREX, MTX1, MVD, MYBBP1A, MYG1, MYH10, MYH9, MYL12B, MYL6, MYO18A, MYO1B, MYO1G, MYO7B, NAA10, NAA15, NAA25, NAA30, NAA35, NAA50, NADK2, NADSYN1, NAE1, NAGK, NAMPT, NANS, NAP1L1, NAP1L4, NAPA, NARS1, NARS2, NASP, NAT10, NAXE, NBAS, NBEAL2, NCAPD2, NCAPD3, NCAPG, NCAPG2, NCAPH, NCBP1, NCKAP1L, NCLN, NDC1, NDRG1, NDRG3, NDUFAB1, NDUFS2, NDUFS7, NECAP2, NEDD8, NEK7, NEK9, NELFA, NELFB, NFKB1, NFKB2, NFS1, NHERF1, NHLRC2, NIF3L1, NIPSNAP1, NIPSNAP2, NIPSNAP3A, NISCH, NIT1, NIT2, NLE1, NLN, NME2, NMT1, NNT, NOLC1, NOMO2, NONO, NOP14, NPEPPS, NPLOC4, NPM1, NQO2, NRDC, NSDHL, NSF, NSFL1C, NSMAF, NSUN2, NSUN5, NT5C2, NT5DC1, NT5DC2, NTPCR, NUCLEOLIN, NUDC, NUDCD1, NUDCD3, NUDT16L1, NUDT2, NUDT21, NUDT5, NUMA1, NUP107, NUP133, NUP153, NUP155, NUP160, NUP188, NUP205, NUP210, NUP214, NUP37, NUP43, NUP50, NUP54, NUP58, NUP62, NUP93, NUP98, NUTF2, OAS2, OAT, OGA, OGDH, OGFOD1, OLA1, OPA1, OPA3, ORC3, ORC5, OSBP, OSBPL11, OSBPL8, OSBPL9, OSGEP, OSTF1, OXCT1, OXSR1, P4HA1, P4HB, PA2G4, PAAF1, PABPC1, PABPC4, PABPN1, PACSIN2, PAF1, PAFAH1B1, PAFAH1B2, PAFAH1B3, PAICS, PAK2, PALM2AKAP2, PAN3, PAPOLA, PAPSS1, PARG, PARK7, PARN, PARP1, PATL1, PBK, PBRM1, PC, PCBP1, PCBP2, PCCA, PCCB, PCID2, PCMT1, PCNA, PCNP, PCYOX1, PCYT2, PDCD4, PDCD6IP, PDE12, PDHA1, PDIA3, PDIA4, PDIA5, PDIA6, PDLIM1, PDPR, PDS5A, PDS5B, PEA15, PEBP1, PEF1, PEPD, PES1, PEX11B, PEX19, PFAS, PFDN5, PFKL, PFKP, PFN1, PFN2, PGAM1, PGAM5, PGD, PGK1, PGLS, PGM1, PGM2, PGM3, PGP, PHF10, PHF5A, PHF6, PHGDH, PHPT1, PI4K2A, PIK3C3, PIK3CA, PIK3CD, PIK3R1, PIK3R4, PIKFYVE, PIN1, PIN4, PIP4K2A, PITHD1, PITPNA, PITPNB, PITRM1, PKM, PKN1, PLAA, PLCG1, PLCG2, PLEC, PLIN3, PLPBP, PLRG1, PLS1, PM20D2, PML, PMM2, PMPCA, PMPCB, PNISR, PNN, PNP, PNPLA6, PNPT1, POGZ, POLA1, POLD1, POLD3, POLR1B, POLR1C, POLR1E, POLR2A, POLR2B, POLR2C, POLR2G, POLR2L, POLR3A, POLR3B, POLR3E, POP1, PPA1, PPA2, PPAT, PPFIA1, PPIA, PPIB, PPID, PPIE, PPIF, PPIG, PPIH, PPIL1, PPIL4, PPM1A, PPM1G, PPM1H, PPME1, PPP1CA, PPP1CB, PPP1CC, PPP1R10, PPP1R7, PPP1R8, PPP2CA, PPP2R1A, PPP2R1B, PPP2R2A, PPP2R5C, PPP2R5D, PPP2R5E, PPP3CC, PPP4C, PPP4R1, PPP4R2, PPP4R3A, PPP5C, PPP6C, PPP6R1, PPP6R3, PPWD1, PRAF2, PRDX1, PRDX2, PRDX3, PRDX4, PRDX5, PRDX6, PREB, PREP, PREPL, PRIM1, PRIM2, PRKAA1, PRKAB1, PRKACA, PRKAG1, PRKAR1A, PRKAR2A, PRKCA, PRKCB, PRKCD, PRKCH, PRKCQ, PRKCSH, PRKD2, PRKDC, PRMT1, PRMT3, PRMT5, PRORP, PRP4K, PRPF19, PRPF3, PRPF38A, PRPF38B, PRPF4, PRPF40A, PRPF6, PRPF8, PRPS1, PRPS2, PRPSAP1, PRPSAP2, PSAP, PSAT1, PSIP1, PSMA1, PSMA2, PSMA3, PSMA4, PSMA5, PSMA6, PSMA7, PSMB1, PSMB10, PSMB2, PSMB3, PSMB4, PSMB5, PSMB6, PSMB7, PSMB8, PSMB9, PSMC1, PSMC2, PSMC3, PSMC4, PSMC5, PSMC6, PSMD1, PSMD10, PSMD11, PSMD12, PSMD13, PSMD14, PSMD2, PSMD3, PSMD4, PSMD5, PSMD6, PSMD7, PSMD8, PSMD9, PSME1, PSME2, PSME3, PSME3IP1, PSME4, PSMF1, PSMG1, PSMG2, PSPC1, PSPH, PTAR1, PTBP1, PTCD3, PTER, PTGES3, PTPA, PTPN1, PTPN11, PTPN2, PTPN23, PTPN6, PTPN7, PTPRC, PTRH2, PUF60, PUS1, PXK, PYCR1, PYCR2, PYCR3, PYGB, QRICH1, QTRT1, QTRT2, RAB10, RAB14, RAB1A, RAB1B, RAB21, RAB3GAP1, RAB3GAP2, RAB5C, RAB7A, RABGGTA, RAC1, RAC2, RACK1, RAD21, RAD23A, RAD23B, RAD50, RAE1, RALGAPA1, RALGAPB, RALY, RAN, RANBP1, RANBP2, RANBP3, RANGAP1, RAP1B, RAP1GDS1, RARS1, RASA2, RASAL3, RASSF5, RB1, RBBP4, RBBP5, RBBP6, RBBP7, RBM10, RBM12, RBM14, RBM15B, RBM17, RBM22, RBM25, RBM26, RBM27, RBM33, RBM39, RBM4, RBM8A, RBPJ, RBX1, RCC1, RCC2, RCSD1, RDH11, RDX, RECQL, REEP5, RELA, RER1, REXO2, RFC1, RFC2, RFC3, RFC4, RFC5, RFT1, RFX1, RHOG, RHOT1, RIC8A, RIF1, RMC1, RMDN1, RNASEH2A, RNASEH2B, RNF114, RNF123, RNF168, RNF20, RNF213, RNF40, RNH1, RNMT, RNPEP, RNPS1, RO60, ROCK1, ROCK2, RPA1, RPA2, RPAP1, RPAP3, RPE, RPIA, RPL10, RPL10A, RPL12, RPL13, RPL13A, RPL15, RPL17, RPL18, RPL18A, RPL19, RPL23A, RPL24, RPL27, RPL28, RPL29, RPL3, RPL32, RPL35A, RPL36, RPL36A, RPL37, RPL37A, RPL4, RPL5, RPL6, RPL7A, RPL8, RPLP1, RPN1, RPN2, RPP30, RPRD1B, RPS11, RPS12, RPS13, RPS14, RPS15A, RPS16, RPS17, RPS18, RPS2, RPS23, RPS24, RPS25, RPS26, RPS27A, RPS28, RPS29, RPS3, RPS3A, RPS4X, RPS5, RPS6, RPS6KA1, RPS6KA3, RPS6KA5, RPS8, RPS9, RPSA, RPUSD2, RRAGA, RRBP1, RRM1, RRM2, RRP12, RRP9, RSBN1, RSRC2, RTCA, RTCB, RTF1, RTF2, RTN3, RTN4, RTRAF, RUFY1, RUSF1, RUVBL1, RUVBL2, RXRB, SAAL1, SACM1L, SAE1, SAFB, SAMD9, SAR1A, SARNP, SARS2, SART1, SART3, SATB1, SBDS, SBF1, SBNO1, SCAF11, SCAF4, SCAI, SCAMP3, SCCPDH, SCFD1, SCFD2, SCP2, SCRN1, SCRN2, SCYL1, SDHA, SDHB, SDHD, SEC13, SEC16A, SEC22B, SEC23A, SEC23B, SEC23IP, SEC24A, SEC24B, SEC24C, SEC24D, SEC31A, SEC61A1, SEC61B, SEH1L, SEPHS1, SEPTIN1, SEPTIN11, SEPTIN6, SEPTIN7, SEPTIN9, SERBP1, SERPINB12, SERPINH1, SETD3, SF1, SF3A1, SF3A2, SF3A3, SF3B1, SF3B2, SF3B3, SF3B4, SF3B5, SF3B6, SFPQ, SFSWAP, SFXN1, SGPL1, SGTA, SH2D1A, SH3BGRL3, SH3GLB1, SHMT1, SHMT2, SIN3A, SKAP1, SKIC8, SKP1, SLC16A1, SLC1A5, SLC25A11, SLC25A17, SLC25A22, SLC25A3, SLC25A5, SLC29A1, SLC2A1, SLC3A2, SLC43A3, SLC4A1AP, SLC7A1, SLC7A5, SLIRP, SLK, SLTM, SMAD2, SMAD4, SMARCA4, SMARCA5, SMARCAD1, SMARCAL1, SMARCB1, SMARCC1, SMARCC2, SMARCD1, SMARCD2, SMARCE1, SMC1A, SMC2, SMC3, SMC4, SMC5, SMC6, SMCHD1, SMG8, SMS, SMU1, SNAP23, SND1, SNF8, SNRNP200, SNRNP27, SNRNP40, SNRNP70, SNRPA, SNRPA1, SNRPB, SNRPB2, SNRPD2, SNRPD3, SNRPE, SNRPG, SNTB2, SNW1, SNX1, SNX2, SNX27, SNX3, SNX5, SNX6, SNX8, SOD2, SON, SORD, SPAG5, SPRR1A, SPRR2A, SPTAN1, SPTBN1, SPTLC1, SPTLC2, SQOR, SRC, SREK1, SRI, SRM, SRP14, SRP19, SRP54, SRP68, SRP72, SRP9, SRPK1, SRPK2, SRPRA, SRPRB, SRRM1, SRRM2, SRRT, SRSF1, SRSF11, SRSF2, SRSF3, SRSF4, SRSF5, SRSF6, SRSF7, SSB, SSBP1, SSBP3, SSR4, SSRP1, SSU72, ST13, STAG2, STAM, STAMBP, STAT1, STAT2, STAT5B, STAT6, STIM1, STIP1, STK10, STK11, STK24, STK25, STK26, STK3, STK35, STK38, STK38L, STK39, STK4, STMN1, STOML2, STRAP, STRBP, STRIP1, STRN, STT3A, STT3B, STXBP1, STXBP2, STXBP3, SUB1, SUCLA2, SUCLG1, SUCLG2, SUGP1, SUGP2, SUGT1, SUMO1, SUMO2, SUPT16H, SUPT5H, SUPT6H, SUPV3L1, SUZ12, SV2A, SWAP70, SYMPK, SYNCRIP, SYVN1, TACC3, TAF15, TAF2, TAF6, TAGLN2, TALDO1, TAMM41, TAP1, TAP2, TAPT1, TARBP1, TARDBP, TARS1, TARS2, TATDN1, TBC1D15, TBC1D4, TBC1D5, TBCA, TBCB, TBCD, TBCE, TBK1, TBL1XR1, TBL3, TBP, TCEA1, TCERG1, TCOF1, TCP1, TCP11L1, TDP1, TDP2, TECR, TELO2, TERF2, TERF2IP, TEX30, TFAM, TFRC, TGFBRAP1, THAP11, THEM6, THEMIS, THOC2, THOC3, THOC5, THOP1, THRAP3, THUMPD1, THUMPD3, THYN1, TIA1, TIGAR, TIMELESS, TIMM44, TIMM50, TIPRL, TKFC, TKT, TLE3, TLK2, TLN1, TM9SF2, TM9SF3, TM9SF4, TMBIM6, TMED10, TMEM109, TMEM167A, TMEM192, TMEM214, TMEM263, TMEM33, TMEM43, TMPO, TMSB10, TMSB4X, TMX1, TMX2, TNPO1, TNPO2, TNPO3, TOMM34, TOP1, TOP2A, TOP2B, TOP3B, TP53BP1, TPI1, TPM3, TPM4, TPMT, TPP2, TPR, TPT1, TPX2, TRA2B, TRAF3IP3, TRAM1, TRAP1, TRAPPC11, TRAPPC12, TRAPPC3, TRAPPC8, TRAPPC9, TRIM25, TRIM28, TRIM33, TRIP13, TRIR, TRMT1, TRMT10C, TRMT112, TRMT1L, TRMT6, TRMT61A, TRNT1, TRRAP, TSFM, TSG101, TSLIG3A, TSLIG3B, TSLIG3C, TSN, TSNAX, TSR1, TTC27, TTC33, TTC39C, TTC4, TTC5, TTI1, TTLL12, TUBA1B, TUBA1C, TUBB, TUBB4A, TUBG1, TUBGCP2, TUBGCP3, TUFM, TWF2, TXLNA, TXLNG, TXN, TXNDC12, TXNDC17, TXNDC5, TXNL1, TXNRD1, TYMS, U2AF2, U2SURP, UAP1, UBA1, UBA2, UBA3, UBA6, UBAP2L, UBASH3B, UBE2I, UBE2K, UBE2L3, UBE2M, UBE2N, UBE2O, UBE2Q1, UBE2V1, UBE3A, UBE4A, UBE4B, UBLCP1, UBR1, UBR2, UBR4, UBR5, UBR7, UBXN4, UBXN7, UCHL3, UCHL5, UFC1, UFD1, UFL1, UGDH, UGGT1, UGP2, UHRF1, ULK3, UMPS, UNC13D, UNC45A, UNG, UPF1, UPF2, UQCRC1, UQCRC2, UQCRQ, UROD, USO1, USP10, USP11, USP13, USP14, USP22, USP24, USP34, USP39, USP4, USP47, USP48, USP5, USP7, USP9X, UTP25, UTRN, VAC14, VAMP7, VAPA, VAPB, VARS1, VARS2, VAT1, VAV1, VAV3, VBP1, VCP, VIM, VIPAS39, VIRMA, VKORC1, VKORC1L1, VPS11, VPS13A, VPS13C, VPS16, VPS18, VPS26A, VPS26B, VPS29, VPS33A, VPS33B, VPS35, VPS35L, VPS36, VPS37B, VPS39, VPS45, VPS4A, VPS4B, VPS51, VRK1, VTA1, VWA8, WAPL, WARS1, WASF2, WASHC4, WASHC5, WDFY1, WDHD1, WDR1, WDR12, WDR26, WDR3, WDR33, WDR36, WDR44, WDR48, WDR5, WDR70, WDR75, WDR77, WDR82, WRNIP1, XAB2, XPNPEP1, XPNPEP3, XPO1, XPO4, XPO5, XPO7, XPOT, XRCC5, XRCC6, XRN1, XRN2, YARS1, YARS2, YBX1, YBX3, YES1, YIPF6, YKT6, YLPM1, YRDC, YTHDF2, YWHAB, YWHAE, YWHAG, YWHAH, YWHAQ, YWHAZ, ZAP70, ZC3H11A, ZC3H15, ZC3H4, ZC3HAV1, ZC3HAV1L, ZCCHC8, ZFC3H1, ZFR, ZMPSTE24, ZMYM2, ZNF207, ZPR1, ZRANB2, ZW10, ZWILCH
Column: mmc3.xlsx-Jurkat_lysate_2-gene_name

Genes (947): AARS1, ABCD3, ABCE1, ABHD10, ACAT2, ACIN1, ACLY, ACO2, ACOT7, ACP1, ACTB, ACTL6A, ACTR2, ACTR3, ADA, ADAR, ADH5, ADSL, AGL, AGPS, AHCY, AHCYL1, AHSA1, AIMP1, AIMP2, AK2, AKAP8L, AKR1A1, AKR1B1, ALAD, ALB, ALDH9A1, ALDOA, ALYREF, ANP32A, ANP32B, ANXA1, ANXA11, ANXA2, ANXA6, AP1G1, AP2A1, AP2B1, AP2M1, APEH, APEX1, API5, APRT, ARCN1, ARF3, ARG1, ARHGDIB, ARHGEF1, ARL6IP4, ARPC1A, ARPC1B, ARPC2, ARPC3, ARPC4, ATG4B, ATIC, ATP13A1, ATP1A1, ATP2A2, ATP5F1A, ATP5F1B, ATP5F1C, ATP5MF, ATP5PO, ATP6V1A, ATXN10, AURKA, AURKB, BAG2, BANF1, BAZ1B, BCAS2, BCLAF1, BDH2, BLK, BOP1, BPNT1, BRAT1, BRIX1, BUB3, BUD31, C1QBP, CACYBP, CAD, CALR, CAMK4, CAMKK1, CAMKK2, CAND1, CAP1, CAPG, CAPN1, CAPRIN1, CAPZA1, CAPZB, CARHSP1, CARS1, CASP2, CASP3, CASP7, CCAR2, CCT2, CCT3, CCT4, CCT5, CCT6A, CCT7, CCT8, CDC42, CDK1, CDK2, CDK4, CDK5, CDK6, CELF2, CENPV, CES3, CFAP20, CFL1, CHD4, CHEK2, CHORDC1, CHURC1, CKAP5, CLIC1, CLK2, CLTC, CLUH, CMAS, CNN2, CNOT1, COPA, COPB1, COPB2, COPG1, COPG2, COPS6, CORO1A, CORO1C, CORO7, COTL1, CPNE1, CPNE3, CPT1A, CRIP1, CS, CSDE1, CSE1L, CSK, CSNK2A1, CSNK2A2, CSRP1, CSTB, CSTF1, CTPS1, CYB5R3, CYCS, CYFIP2, CZIB, DAD1, DARS1, DCAF7, DCD, DCXR, DDAH2, DDB1, DDX1, DDX17, DDX18, DDX21, DDX24, DDX27, DDX39B, DDX3X, DDX46, DDX5, DDX6, DENR, DGKA, DHCR7, DHRS4, DHRS7, DHX15, DHX30, DHX9, DIAPH1, DKC1, DLAT, DLD, DNAJA1, DNAJA2, DNAJC7, DNMT1, DOCK2, DPYSL2, DRG1, DSG1, DSP, DSTN, DSTYK, DUT, DYNC1H1, DYNLL1, ECH1, ECHS1, EDC4, EEF1A1, EEF1B2, EEF1D, EEF1E1, EEF1G, EEF2, EFTUD2, EIF1, EIF1AX, EIF2A, EIF2AK2, EIF2S1, EIF2S2, EIF2S3, EIF3A, EIF3B, EIF3C, EIF3D, EIF3E, EIF3F, EIF3I, EIF3J, EIF3K, EIF3L, EIF4A1, EIF4A2, EIF4A3, EIF4G1, EIF4G2, EIF5, EIF5A, EIF5B, EIF6, ELAVL1, ELMO1, ELOB, ELOC, EMC8, ENO1, EPRS1, ERH, ERI3, ESD, ETFA, EXOSC10, EXOSC7, FABP5, FAM133B, FARSB, FASN, FBL, FDFT1, FDPS, FECH, FEN1, FER, FERMT3, FH, FHL1, FKBP1A, FKBP4, FLG2, FLNA, FLNB, FMNL1, FTSJ3, G6PD, GANAB, GAPDH, GART, GATD3, GDI1, GDI2, GFPT1, GGCT, GLOD4, GLRX, GLRX3, GLS, GLUD1, GMFG, GMPS, GNAI2, GNAS, GNB1, GNL1, GOT2, GPATCH8, GPI, GRB2, GRK2, GRWD1, GSK3A, GSK3B, GSPT1, GSR, GSTK1, GSTM1, GSTM3, GSTO1, GSTP1, GTPBP4, H1-2, H1-3, H1-4, H1-5, H2AZ1, H2BC21, HACD3, HADHA, HAGH, HARS1, HAT1, HCFC1, HDAC2, HDGF, HINT1, HK1, HMGB1, HMGCS1, HMGN2, HNRNPA0, HNRNPA1, HNRNPA2B1, HNRNPA3, HNRNPAB, HNRNPC, HNRNPD, HNRNPDL, HNRNPF, HNRNPH1, HNRNPH3, HNRNPK, HNRNPL, HNRNPM, HNRNPR, HNRNPU, HNRNPUL1, HNRNPUL2, HP1BP3, HPRT1, HSD17B10, HSP90AA1, HSP90AB1, HSP90B1, HSPA14, HSPA4, HSPA4L, HSPA5, HSPA8, HSPA9, HSPD1, HSPE1, HSPH1, HUWE1, IARS1, IDE, IDH2, IDH3A, IDI1, IFI16, ILF2, ILF3, IMPA1, IMPDH2, INTS9, IPO4, IPO5, IPO7, IRAK1, IRAK4, ITK, ITPA, IVD, JAK3, JUP, KARS1, KHDRBS1, KHSRP, KIF5B, KPLCE, KPNA2, KPNB1, KPRP, KRT1, KRT10, KRT14, KRT16, KRT2, KRT5, KRT6C, KRT78, KRT9, LAMTOR5, LANCL1, LARS1, LASP1, LBR, LCK, LCP1, LDHA, LDHB, LGALS9, LIMD2, LIMK1, LIMS1, LMNB1, LOC102724594, LPXN, LRPPRC, LRRC47, LRRC59, LRRFIP1, LRWD1, LSM12, LSM2, LSM7, LTA4H, LUC7L, LUC7L2, LUC7L3, LYPLA2, MACROH2A1, MAP1A, MAP2K1, MAP2K2, MAP2K6, MAP4K1, MAP4K2, MAP4K4, MAP4K5, MAPK1, MAPK8, MAPK9, MAPKAPK3, MAPRE1, MAST3, MASTL, MAT2A, MAT2B, MATR3, MBNL1, MCM2, MCM3, MCM4, MCM5, MCM6, MCM7, MCTS1, MDH2, ME2, MGMT, MIF, MOB1B, MOV10, MRPL37, MSN, MT-CO2, MTA1, MTA2, MTCH2, MTHFD1, MTHFD1L, MTPN, MTREX, MYBBP1A, MYH10, MYH9, MYL6, MYO1G, NAA10, NAA15, NAA50, NANS, NAP1L1, NAPA, NARS1, NASP, NAT10, NCAPD2, NCBP1, NCKAP1L, NDUFS2, NEK7, NEK9, NHERF1, NIT1, NIT2, NME2, NNT, NOLC1, NONO, NOP14, NOP2, NOP58, NPEPPS, NPM1, NSUN2, NTPCR, NUCLEOLIN, NUDC, NUDCD1, NUMA1, NUP160, NUP188, NUP205, NUP50, NUTF2, OCIAD2, OLA1, OSBP, OXCT1, OXSR1, P4HB, PA2G4, PABPC1, PAFAH1B1, PAICS, PAK2, PAPSS1, PARK7, PARP1, PCBP1, PCBP2, PCID2, PCMT1, PCNA, PDCD6IP, PDE12, PDHA1, PDIA3, PDIA4, PDIA6, PDLIM1, PDS5A, PDS5B, PEBP1, PES1, PFAS, PFDN2, PFKP, PFN1, PGAM1, PGAM5, PGD, PGK1, PGLS, PGM1, PGM2, PHB1, PHF5A, PHF6, PHGDH, PITPNB, PKM, PLAA, PLCG1, PLK4, PMPCB, PNISR, PNN, PNP, POLR2B, POLR2L, POP1, PPA1, PPA2, PPAT, PPIA, PPIB, PPIG, PPIH, PPME1, PPP1CA, PPP2CA, PPP2R1A, PPP5C, PPP6C, PRDX1, PRDX2, PRDX3, PRDX5, PRDX6, PREP, PRKAA1, PRKCA, PRKDC, PRKRA, PRMT1, PRMT5, PRP4K, PRPF19, PRPF40A, PRPF8, PRPS1, PRPS2, PSAT1, PSMA1, PSMA2, PSMA3, PSMA4, PSMA5, PSMA6, PSMA7, PSMB1, PSMB10, PSMB2, PSMB3, PSMB5, PSMB6, PSMB7, PSMB8, PSMC2, PSMC6, PSMD1, PSMD11, PSMD12, PSMD13, PSMD2, PSMD3, PSMD6, PSMD8, PSME1, PSME2, PSMG1, PSMG2, PTBP1, PTGES3, PTPRC, PWP2, RAB7A, RAC1, RAC2, RACK1, RAE1, RALY, RAN, RANBP1, RANBP2, RAP1B, RAP1GDS1, RARS1, RB1, RBBP4, RBBP6, RBM14, RBM22, RBM39, RBMX, RCC1, RCC2, RECQL, RFC3, RHOG, RNASEH2A, RNF114, RNF213, RNH1, RNPEP, RNPS1, RPA1, RPIA, RPL10, RPL10A, RPL11, RPL12, RPL13, RPL13A, RPL14, RPL15, RPL17, RPL18, RPL18A, RPL19, RPL21, RPL22, RPL23, RPL23A, RPL24, RPL27, RPL27A, RPL28, RPL29, RPL3, RPL30, RPL32, RPL34, RPL35A, RPL37, RPL37A, RPL4, RPL5, RPL6, RPL7, RPL7A, RPL8, RPLP0, RPLP1, RPLP2, RPN1, RPS11, RPS12, RPS13, RPS14, RPS15A, RPS16, RPS17, RPS18, RPS19, RPS2, RPS20, RPS21, RPS23, RPS24, RPS25, RPS26, RPS27A, RPS28, RPS3, RPS3A, RPS4X, RPS5, RPS6, RPS6KA1, RPS6KA3, RPS6KA4, RPS6KA5, RPS8, RPS9, RPSA, RRM1, RRP9, RSL1D1, RSRC1, RTCA, RTCB, RTRAF, RUVBL1, S100A8, SACM1L, SAE1, SAFB, SAMM50, SCAF1, SDHA, SEC22B, SEC23A, SEC24C, SEC61A1, SEH1L, SEPTIN1, SEPTIN6, SEPTIN7, SEPTIN9, SERBP1, SF3A3, SF3B1, SF3B3, SF3B6, SFPQ, SFXN1, SGTA, SH2D1A, SHMT2, SKP1, SLC25A1, SLC25A10, SLC25A11, SLC25A3, SLC25A4, SLC25A5, SLFN11, SMARCA4, SMARCA5, SMARCC1, SMC4, SMS, SND1, SNRNP200, SNRNP40, SNRNP70, SNRPA, SNRPB, SNRPD2, SNU13, SON, SORD, SPRR2A, SPTAN1, SPTBN1, SRC, SRI, SRM, SRP14, SRP68, SRP9, SRPK1, SRRM1, SRRM2, SRRT, SRSF1, SRSF10, SRSF11, SRSF2, SRSF3, SRSF4, SRSF5, SRSF6, SRSF7, SRSF9, SSRP1, ST13, STIP1, STK24, STK26, STK3, STK35, STK38, STK38L, STK39, STK4, STRAP, STT3A, STT3B, SUB1, SUCLG1, SUGT1, SUPT16H, SYNCRIP, SYNE2, TAGLN2, TALDO1, TAOK3, TARS1, TBCA, TBCB, TBK1, TBL3, TCOF1, TCP1, TECR, TEX30, TFRC, THAP11, THOC2, THOC3, THRAP3, THYN1, TIMCC, TKT, TLK2, TLN1, TMEM11, TMEM135, TMEM263, TMEM33, TMSB4X, TNPO1, TNPO3, TOMM40, TOP1, TOP2A, TOP2B, TPI1, TPM3, TPM4, TPP2, TPT1, TRA2B, TRIM25, TRIM28, TRMT112, TSLIG3B, TTLL12, TUBA1B, TUBA1C, TUBB, TUBB4B, TUFM, TXN, TXNDC17, TXNDC5, TYMS, U2AF2, UBA1, UBA2, UBAP2L, UBE2I, UBR4, UCHL5, UHRF1, UMPS, UPF1, UQCRC1, USP14, UTP18, UTP20, VAPA, VARS1, VAT1, VCP, VDAC1, VDAC2, VDAC3, VIM, VPS29, VPS35, VRK1, WDHD1, WDR1, WDR12, WDR3, WDR36, WDR77, WDR82, XPNPEP1, XPO1, XPO5, XPO7, XRCC5, XRCC6, XRN2, YARS1, YBX1, YWHAB, YWHAE, YWHAG, YWHAH, YWHAQ, YWHAZ, ZAP70, ZC3H11A, ZC3HAV1, ZC3HAV1L, ZFR, ZRANB2
Column: mmc3.xlsx-Jurkat_lysate_3-gene_name

Paper: PMC12076712 (part 6 of 13)
